Gene lists read by software from the paper's tables and supplementary files (Rummagene). Names were converted to human gene symbols, whatever the organism studied; row order is not kept.

Genes (28): ADAMTS1 ATF3 BGN CAV1 CDKN1C COL1A1 CYRIB EGFR ESR1 ETV5 FN1 GPM6B GSN ID4 IGFBP6 JUN MFAP2 MT1F POLR2K PPP1CB PRNP SFRP1 SLC7A2 SPTBN1 STAT1 STAT5B THY1 TPR
Column: 1471-2407-8-396-S9.xls-Sheet_1-Validation_of_meta-analysis_gene_lists_by_three_independent_microarray_datasets
Caption: a more conservative gene set differentially expressed between tumor and normal cells (Additional file **9**)  Additional file 9Validation of meta-analysis gene lists by three independent microarray datasets. The file represents the gene lists obtained by comparing the DN and LN meta-gene list to the gene expression profiles of normal and breast tumor tissues from three independent microarray datasets  Click here for file

Paper: PMC2631593
